Paper: PMC10035600
Source: Rummagene, which extracts columns of genes from supplementary tables. Genes are given as human symbols even where the study used another organism, and not in the table's order.

Column: fneur-14-1090631.nxml--Unnamed_1
Caption: Table 2 and Supplementary Figure 2 and their common factors identified are given in **Table 4**  The top 10 transcription factors (TFs) estimated to affect hub genesSTAT5ANFATC1MTA3NFKB1ZNF362SPI1GABPB1DLX1YY1NFATC3
Genes (8): COX5B FNBP1 LASP1 MTPN NKG7 PTBP1 S100A6 TUBA1C
